Paper: PMC11945135
Gene lists read by software from the paper's tables and supplementary files (Rummagene). Names were converted to human gene symbols, whatever the organism studied; row order is not kept.

Column: pharmaceuticals-18-00404.nxml-Table_2-GeneSymbol
Genes (6): CYP4F2 GGT1 ICAM1 PTGS1 PTGS2 TFRC
